Paper: PMC12216935
Gene lists read by software from the paper's tables and supplementary files (Rummagene). Names were converted to human gene symbols, whatever the organism studied; row order is not kept.

Column: 41467_2025_60439_MOESM3_ESM.xlsx-TableS2-Unnamed_9
Genes (161): TM6SF2, DDAH1, KYNU, UGT2B15, SUCLG2, CYP4A11, SLC6A19, ADH1A, SLC6A12, SULT1A1, CYP2A6, GGH, NAGK, HYKK, FADS2, SLC16A7, SLCO1B1, PHGDH, NAALAD2, ENPP6, LDHA, CHKA, MTNR1B, GSTZ1, CPT1A, ACOT2, NR5A1, GLYAT, GMPR, NADK2, DIO1, SERPINA6, SLC5A10, PM20D2, NAT16, SRD5A2, AHR, HDAC6, ARSA, NT5C, ALDH4A1, SLC22A24, ACADM, HAL, MGAM, AGXT2, PYROXD2, SLC7A5, HPD, NIT2, ABHD12, SARDH, HAO2, PPM1K, LIPG, ABCA7, SLC47A1, GGT1, UMPS, ASRGL1, SUGCT, PRODH, SLC16A10, SLC13A1, SLC7A9, DMGDH, SLC28A1, ABCG8, NAT8, SLC23A2, L2HGDH, ALDH1L1, PLA2G6, TNFSF11, CRAT, PEMT, FMO3, HSD3B7, CDA, ABCC2, OAT, ACSM6, NPL, DDC, SULT1A3, UPB1, PTRH1, CDO1, SAT2, NT5C3A, ARG1, ATP10D, IVD, ACOX1, ALOX5, ASS1, SULT1A4, GCDH, TYMP, GPD2, NAT2, D2HGDH, SLC29A1, ABCC3, COMT, ECHDC1, ACOT1, FTCD, SLC27A5, ACY3, KYAT1, CYP2C9, SLC5A6, FAAH, MCCC1, SLC16A9, TTR, HDAC10, RBP4, HSD17B10, ACAD8, LIPC, AGA, CYP3A7, DPEP1, ALDH7A1, THEM4, SEC14L2, FOLH1, SLC7A11, GLDC, SULT2A1, SLC22A5, SORD, ASPG, GATM, PLA2G10, PYCR3, AGMAT, GADL1, TMLHE, AOC1, OPLAH, AFMID, SLC2A9, DPYD, AKR1C4, KMO, LACTB, ENOSF1, UGT1A4, SLC34A1, CTH, GCSH, ADH6, ALPL, SLC22A1, FDX1, ACY1, SLC25A26, TH

Column: 41467_2025_60439_MOESM3_ESM.xlsx-TableS3-Unnamed_9
Genes (143): ACY3, PNLIPRP2, ATP10D, ECI2, HACL1, SLC6A19, CYP3A5, NAT8, AGXT2, GLTPD2, SEC14L2, SLC6A13, CYP4A11, GCH1, SULT1A2, ABCC2, AQP10, ACER3, AOC1, CPT1A, ACOT4, SULT1A1, GNPTAB, DPEP1, UGT1A4, SLC22A16, SLC22A5, GLS2, SLC23A3, ACADVL, IDO1, PLA2G10, ACADM, SCARB1, THEM4, SLC7A7, ACOT1, SLC6A20, SULT2A1, ABHD3, AGPAT5, STS, CYP1A2, HSD17B10, AGMAT, FDX1, CYP2A6, SLCO1B1, AFMID, ALPL, GLDC, AOX1, TMEM86B, ALDH1L1, OAT, MFSD2A, GOT2, CRAT, SLC7A6, DHTKD1, SLC13A3, CYP2C8, ARG1, AGPAT1, CERS1, SORD, PYROXD2, PPM1K, SCD, CERS4, GADL1, AKR1C4, FADS1, HIBCH, UGT3A1, ETFDH, CYP4F2, COMT, ELOVL2, SLC25A45, ENOSF1, HADHB, ACOT2, SPTLC3, DBH, UGT1A10, ETFA, KYAT1, UGT1A8, ALOX5, KMO, UPP1, MBOAT7, NAT2, AHR, ACADS, SLC22A24, BCO1, PAOX, ABCG2, SLC16A9, TKT, SLC10A2, UGT2B15, UGT2B17, ELOVL6, FAAH, TAT, CPT2, LIPG, CERS5, APOA1, ECI1, GBA3, KYAT3, PAH, AKR1A1, CPS1, HAO2, ACSF3, SLC51A, SLC22A1, PCCA, TYMP, ACSM2B, SGPP1, SLC1A4, FADS2, HPD, ACY1, LCT, LDHA, LIPC, HDAC10, GCKR, SPHK2, PSPH, CYP3A7, SLC22A9, SLC52A1, SLC7A9, SLC28A1, SCD5

Column: 41467_2025_60439_MOESM3_ESM.xlsx-TableS4-Unnamed_4
Genes (28): ACOT4, DMGDH, SLC22A5, SGPP1, AHR, AOC1, ACOT2, ACADM, CERS4, ACOT1, PYROXD2, COMT, AGA, CYP4A11, CPT1A, PEMT, DEGS1, SULT1A2, FADS2, TH, SLCO1B1, SLC7A7, UGT2B15, NAT8, SULT2A1, ETFA, SRD5A2, GGT1
